Source: Rummagene, which extracts columns of genes from supplementary tables. Genes are given as human symbols even where the study used another organism, and not in the table's order.

Genes (514): A2ML1 ABHD5 ABL2 ACKR3 ACP3 ACSL1 ADAM12 ADAM19 ADAM28 ADAMTS12 ADAMTS14 ADAMTS16 ADAMTS4 ADAMTS9 ADAMTSL1 ADAMTSL4 ADCY3 ADGRD1 ADGRL4 ADRA1A AFDN ALDH1L2 AMIGO2 ANK1 ANK2 ANKRD29 ANKRD34C ANKRD52 ANKRD54 ANXA8L1 AOC2 AOC3 APOBEC2 APOL4 APOM AQP9 ARAP3 ARHGAP31 ARMC6 ASPG ASPN ATF3 ATP5PF ATXN10 BAG3 BCAS1 BCL9L BHLHE40 BLOC1S4 BRDT BRINP3 C17orf107 C7 CACNA1D CALM2 CAMK2N1 CASP5 CAV3 CBLN4 CCDC80 CCN1 CD24 CD93 CDC123 CDC16 CDH19 CDKN1A CDYL2 CELSR2 CENPS CERCAM CFAP20 CFDP1 CFLAR CHCHD2 CHRD CIITA CIRSR CISH CLCA4 CLCC1 CLDN2 CLDN4 CLIP1 CNN1 COA5 COL10A1 COL15A1 COL3A1 COL5A2 COL6A6 COL8A1 COLEC10 COX7A2L CP CPED1 CPNE5 CRISPLD2 CSF2RB CSTPP1 CTSK CWC15 CWC27 CYB5B CYP1A2 DDR2 DES DIO3 DLX5 DMD DNAJC8 DNM1 DNTT DOC2B DOK6 DPF2 DSC1 DTX3 DUOXA2 DUSP1 DUSP3 DUSP4 DUSP5 EAPP EBF2 ECE1 ECM1 ECM2 EDN1 EEF1AKMT1 EEF2K EGR1 EHD4 EHF EID2 EID2B ELN ELP4 ELP6 EMC4 EMC8 EMP1 EMP2 ENTPD1 EPHB2 EPS8 ERBB3 EREG ERH ERVW-1 ESD EXOSC8 FAM114A1 FAP FDX1 FGD6 FGF1 FILIP1L FKBP14 FMC1 FMO2 FNDC1 FOSB FOXO6 FPR2 FRMD3 FURIN FZD10 GATA4 GATA6 GBP4 GBP5 GCLC GLRX5 GMNN GNPNAT1 GORASP1 GPM6B GPR20 GPRC5A GREM1 GSAP GSN GSTA1 GTF2A2 GTF2B GTF2H5 H1-10 H2AC6 H4C9 HAPLN1 HAUS8 HBEGF HDAC1 HEPH HIP1 HIPK2 HIRA HIRIP3 HMCN1 HMGB1 HMGN1 HMGN2 HNMT HOXD11 HPF1 HSD11B1 HSPB2 HSPG2 HTR1B HTRA2 HTRA3 HTRA4 IL12RB2 IL33 IL6 IMMP1L INHBA INHBB IRF2BP1 ISCA2 ISLR2 ITGA11 ITGB6 ITGBL1 JAK2 JUN JUNB KCND1 KCNIP1 KCNIP2 KHNYN KIF1B KLF4 KRT4 KRT80 KRTAP4-1 KSR1 LBP LDB3 LENG8 LEP LHX6 LIPN LMCD1 LMOD1 LOX LOXL2 LOXL3 LRRC15 LRRC32 LSM11 LUM LVRN LYVE1 MAB21L3 MAFF MAGOH MAP1B MAP3K8 MAP3K9 MATN2 MCAM MCL1 MED30 MED4 MED9 MEDAG MEIS3 MFAP5 MGST1 MMP27 MMP28 MOCOS MOXD1 MPC1 MPLKIP MRAP MRPL1 MRPL16 MRPL48 MRPL57 MRPS18C MRPS31 MRPS9 MSX2 MT-ND4L MTRFR MUC1 MUC16 MUC4 MUTYH MYH11 NAA25 NABP1 NAE1 NAT14 NAV1 NCOA7 NDUFA12 NDUFAF3 NFKBIZ NHSL1 NID1 NOD2 NOS3 NR2F1 NR4A2 NRG3 NT5E NTRK2 NUAK1 NUDT5 NUP93 NUTF2 OARD1 OLFML2B OLFML3 OSR2 PAGR1 PAK3 PALM2AKAP2 PAPSS2 PAX2 PCDH1 PCDHA1 PCDHA13 PCDHA4 PCDHA5 PCDHB3 PCDHB4 PCNA PDE4B PDE4C PDE4DIP PDE8A PDGFRB PENK PFDN1 PFKFB3 PGR PHLDB1 PHTF1 PHYHIP PIK3AP1 PITX1 PKHD1 PLA2G2A PLA2G4A PLAT PLAU PLCZ1 PLEKHA7 PLIN1 PLN PLXNA1 PMEL PMEPA1 PODXL POLR2C POLR2K POSTN PPP1R12B PPP1R1B PPP2R3B PRDM1 PRDM4 PRELP PRMT7 PRPF19 PRRC2C PSMG2 PTGFR PTGIS PTGS2 RAB11FIP4 RAPH1 RARB RARRES1 RASGRF1 RASGRP3 RASL12 RBX1 RDH14 RDH5 REL RERG RFTN2 RGS11 RGS16 RHBDF2 RHOJ ROS1 RPA3 RPF1 RSKR RSPO1 RSPO3 SAMD13 SAP18 SDHAF4 SDR16C5 SEMA3A SEMA6B SEPHS1 SERP2 SERPINA5 SERPINE1 SF3B6 SGCG SGK1 SH3RF1 SH3TC2 SHOX2 SIPA1L3 SIRPA SIVA1 SKIL SLC22A3 SLC2A3 SLC30A4 SLC3A1 SMARCB1 SMIM24 SMURF1 SNAI1 SNRPB2 SNTB1 SOD2 SOX13 SPACA9 SPAG16 SPARC SPIRE1 SPNS2 SPON1 SRGAP1 SRP14 SRPX2 SRRM4 SSBP2 SSBP3 ST6GAL2 STARD8 STYK1 SUGT1 SULF1 SUMO1 SUMO2 SUSD2 SVEP1 SWAP70 SYF2 SYTL4 TAGLN TBC1D8 TBX18 TC2N TCIM TEK TEX30 TFAP2B TGFB2 THAP11 THBS1 THBS2 THYN1 TIPE3 TLR3 TLR6 TMEM139 TMEM140 TMEM42 TMEM45A TMPRSS11A TMTC2 TNFAIP6 TNFRSF10A TNFRSF11B TNN TOE1 TREH TRMT112 TRPC6 TSHZ2 TTLL1 TUFT1 TWIST2 TYRO3 TZMP1 UBB UBE2I UGT2B11 USP31 USP36 UTP11 UTP3 VCL VDR VMP1 WWC1 XAF1 YTHDF2 ZBED11 ZBTB32 ZC3H12A ZC3HC1 ZCCHC3 ZEB2 ZNF385D ZNF512 ZNF747 ZNF783 ZNFX1
Column: TCA-11-1773-s006.txt--gene2
Caption: (Pearson coefficient > 0.4, P < 0.001), which were considered eligible for pathway enrichment (**Supplementary Material 3**)  Supplementary Material 3 Using the Pearson correlation algorithm, a total of 519 protein‐coding genes (mRNAs) were significantly correlated with RFS‐related lncRNAs  Click here for additional data file

Paper: PMC7327696
